Gene lists read by software from the paper's tables and supplementary files (Rummagene). Names were converted to human gene symbols, whatever the organism studied; row order is not kept.

Genes (142): ABCC2 ABCG8 ACOT12 ACSM2A ACSM2B ACSM5 ACSS3 ADCY1 ADH1A ADH4 ADRA1A AFM AGXT AGXT2 AHSG AKR1D1 ALDOB ANGPTL3 AOX1 APOA2 APOA5 APOC3 APOF APOH AQP9 ARG1 AVPR1A BHMT C6 C8A C8B C9 CCL16 CDO1 CES1 CFHR1 CFHR2 CFHR4 CFHR5 CPN2 CPNE7 CPS1 CREB3L3 CRHBP CYP1A2 CYP2A6 CYP2E1 CYP3A4 CYP4A22 CYP8B1 DNASE1L3 DPYS ESR1 ETNPPL F11 F13B F2 F9 FETUB FGL1 FST GBP7 GLYAT GPM6A GSTA1 HAO1 HAO2 HGFAC HJV HP HPD HPR HPX HRG HSD17B13 HSD17B6 IFI44L INHBC INHBE ITIH1 KLKB1 KNG1 LBP LECT2 LIFR LPA LRP4 MASP2 MAT1A MBL2 MLIP MT1G MTTP NUGGC OIT3 PGLYRP2 PIPOX PLA2G2A PLG PON1 PPP1R1B PRG4 PRODH2 PZP RBP4 RDH16 RELN RSAD2 SAA1 SAA2 SERPINA11 SERPINC1 SERPIND1 SERTM2 SLC13A5 SLC17A2 SLC1A2 SLC22A10 SLC22A7 SLC22A9 SLC25A18 SLC25A47 SLC27A5 SLC2A2 SLC38A3 SLCO1B1 SLCO1B3 SMLR1 SPP2 SRD5A2 STAB2 SULT2A1 TAT TDO2 TF TFR2 TTR UGT2B10 UGT2B4 UGT2B7 UGT3A1 UPB1
Column: 262_2022_3283_MOESM10_ESM.docx-0-APOA1
Caption: Supplementary file10 (DOCX 28 KB)

Paper: PMC10025226
